Paper: PMC11347708
Source: Rummagene, which extracts columns of genes from supplementary tables. Genes are given as human symbols even where the study used another organism, and not in the table's order.

Column: 41598_2024_Article_70642.nxml-Table_2-Gene
Genes (11): ACE ATM BLM BRCA2 CETP DOCK8 FANCA FANCI NUDT1 SIRT1 XRCC5

Column: 41598_2024_70642_MOESM1_ESM.pdf-0-Gen
Genes (16): ACE ATM BLM BRCA2 CETP DOCK8 FANCA FANCI IGF1R IL6 NUDT1 PROP1 SGK3 SIRT1 SUV39H1 XRCC5

Column: 41598_2024_70642_MOESM1_ESM.pdf-2-AIFM1
Genes (43): AKT1 AKT1S1 AKT3 ALDH2 APBB2 APEX1 APOA1 APOA2 APOA4 APOA5 APOB APOC1 APOC2 APOC3 APOC4 APOD APOE APOF APOH APOL1 APOL2 APOL3 APOL6 APOM APOO APP ARHGAP1 ARSA ASIC2 ATG4C ATM ATP5PO ATR ATRIP ATXN2 BAG6 BANF1 BDNF BIN2 BLM BMAL1 BNIP2 BNIPL

Column: 41598_2024_70642_MOESM1_ESM.pdf-2-AIFM1_1
Genes (42): AKT1 AKT1S1 AKT3 ALDH2 APBB2 APEX1 APOA1 APOA2 APOA4 APOA5 APOB APOC1 APOC2 APOC3 APOC4 APOD APOE APOF APOH APOL1 APOL2 APOL3 APOL6 APOM APOO APP ARSA ASIC2 ATG4C ATM ATP5PO ATR ATRIP ATXN2 BAG6 BANF1 BDNF BIN2 BLM BMAL1 BNIP2 BNIPL

Column: 41598_2024_70642_MOESM1_ESM.pdf-6-Unnamed_0
Genes (5): PLAT PLAU PRKN PROP1 SDC4

Column: 41598_2024_70642_MOESM1_ESM.pdf-7-Unnamed_0
Genes (5): SGK2 SIRT3 SUV39H1 TENM4 TMEM151B

Column: 41598_2024_70642_MOESM1_ESM.pdf-12-Candidate_gene
Genes (9): ACE ATM BLM CETP DOCK8 FANCI NUDT1 SIRT1 XRCC5

Column: 41598_2024_70642_MOESM1_ESM.pdf-12-Gene_orthologs
Genes (70): ACE ACE2 ATM ATR BLM BPI BPIFA1 BPIFA2 BPIFA3 BPIFB1 BPIFB2 BPIFB3 BPIFB4 BPIFB6 BPIFC BRCA1 BRCA2 BRIP1 CETP DOCK1 DOCK10 DOCK11 DOCK2 DOCK3 DOCK4 DOCK5 DOCK6 DOCK7 DOCK8 DOCK9 ERCC4 FANCA FANCB FANCC FANCD2 FANCE FANCF FANCG FANCI FANCL FANCM LBP MTOR NUDT1 NUDT12 NUDT17 NUDT18 PALB2 PLTP PRKDC RECQL RECQL4 RECQL5 SIRT1 SIRT2 SIRT3 SIRT4 SIRT5 SIRT6 SIRT7 SLX4 SMG1 TRRAP WRN XRCC1 XRCC2 XRCC3 XRCC4 XRCC5 XRCC6
